Gene lists read by software from the paper's tables and supplementary files (Rummagene). Names were converted to human gene symbols, whatever the organism studied; row order is not kept.

Genes (17): CARD9 DLD ERAP2 FCGR2A HGFAC HYAL1 IL12B IL18R1 IL1R2 IL23R IL33R ITLN1 MAPKAPK2 MST1 NADK STAT3 TIMD4
Column: 384_2024_Article_4744.nxml-Table_1-Exposure

Genes (9): CARD9 CD274 DLD FCGR2A IL12B IL23R MAPKAPK2 MST1 STAT3
Column: 384_2024_Article_4744.nxml-Table_2-Exposure

Genes (12): ANGPTL3 CARD9 ERAP2 HINT1 IFNGR2 IL12B IL18R1 IL23R IL33R MST1 PGM1 STAT3
Column: 384_2024_Article_4744.nxml-Table_3-Exposure

Genes (730): ACE ACHE ACP1 ACP5 ACP6 ADA2 ADAM12 ADAM19 ADAM22 ADAM23 ADAMTS13 ADGRE2 ADH4 ADH5 ADH7 ADIPOQ ADM AFM AFP AGT AHSG AKR1A1 AKR1B1 AKR1C1 AKR7A2 ALCAM ALDH3A1 ALPG ALPP AMY1A AMY2B ANG ANGPTL1 AOC1 AP1G2 APCS APMAP APOA1 APOA5 APOB APOBEC3G APOF APOH APOL1 ARFIP1 ARHGAP1 ARSB ART3 ART4 ASIP ASPH ASPN ATP1B2 AZU1 B3GALT6 B3GAT3 B3GLCT B3GNT8 B4GALT1 B4GALT2 B4GALT6 BCAN BOC BPI BPIFA2 BPIFB1 BPNT2 BST1 BTD BTNL8 C1QC C1QL1 C1QTNF3 C1QTNF5 C1RL C1orf56 C3 C4BPA C5 C7 C9 CA1 CA10 CA13 CA3 CA6 CA8 CACNA2D3 CALCOCO2 CAPG CASP3 CBLN1 CBLN4 CBR1 CBR3 CCDC126 CCL14 CCL15 CCL16 CCL18 CCL23 CCL25 CCL27 CCL3L1 CCL4 CCL4L1 CCL5 CCL8 CCN2 CCN4 CCN5 CCNH CD14 CD177 CD200R1 CD274 CD300A CD300C CD300E CD33 CD48 CD55 CD59 CD5L CD7 CD8A CDCP1 CDH11 CDNF CDON CEL CFH CFHR1 CFHR4 CFHR5 CFI CHIT1 CHL1 CHRDL2 CHST12 CHST9 CKM CLEC11A CLEC12A CLEC1B CLEC3B CLEC4C CLIC5 CLMP CLN5 CLPS CNDP1 CNP CNTFR CNTN1 CNTN2 CNTN4 CNTN5 CNTNAP2 COCH COL15A1 COL18A1 COL6A1 COLEC12 CP CPA4 CPB1 CPB2 CPM CPNE1 CPQ CPXM1 CPZ CREB3L4 CREG1 CRELD1 CRHBP CRISP2 CRISPLD2 CRLF1 CROT CRP CRTAC1 CRTAM CRYZ CSF1 CSF2RB CSGALNACT2 CST1 CST2 CST3 CST4 CST5 CST6 CST7 CTRB1 CTSB CTSC CTSD CTSF CTSH CTSS CXCL10 CXCL11 CXCL16 CXCL6 CYB5D2 CYTL1 DCBLD2 DEFA1 DEFB1 DEFB104A DKK1 DKK2 DKK3 DLK1 DLL1 DNAJC30 DNER DPEP1 DPP7 DPT DSC2 DSG2 DUT DYNLL2 EBI3 ECH1 ECM1 EDAR EFEMP1 EGF EMILIN3 ENDOU ENPP5 ENPP7 ENTPD1 ENTPD5 EPHA2 EPHB2 EPHB6 ERAP1 ERAP2 ERLEC1 ERO1B ESAM ESD EVA1C F10 F11 F13B F7 FABP1 FAH FAM151A FAM171B FAM20A FAM3B FAM3D FBLN1 FCER2 FCGR2B FCGR3B FCN1 FCN2 FCN3 FCRL1 FCRL3 FCRL4 FCRL6 FETUB FGF2 FGFBP3 FGFR3 FGL1 FKBP7 FLRT2 FLRT3 FLT4 FMOD FN1 FRZB FSTL1 FTCD FUT3 FUT5 FUT8 GAA GALNT16 GALP GDI2 GFRA1 GFRA2 GFRAL GGH GHR GKN2 GLCE GLO1 GLRX2 GLTPD2 GNLY GNMT GNPTG GNRH2 GP1BA GP5 GP6 GPC1 GPC5 GPNMB GPX7 GRAMD1C GRN GSN GSTA1 GSTM3 GSTO1 GSTP1 GZMM H6PD HAVCR2 HBZ HDGF HDHD2 HGFAC HIBCH HP HPGDS HPSE HPX HS6ST1 HSD17B14 HSP90B1 HSPB1 ICAM1 ICAM5 ICOSLG IDO1 IDUA IFI16 IFNAR1 IFNLR1 IGDCC4 IGF2R IGFBP5 IGFBP7 IGFLR1 IGLL1 IL10RB IL11RA IL12B IL12RB2 IL15RA IL16 IL17RA IL17RB IL17RD IL18 IL18R1 IL18RAP IL1R1 IL1R2 IL1RAP IL1RN IL23R IL27RA IL36R IL5RA IL6ST IL7 IL7R INPP5B ISG15 ISLR2 ITIH2 ITIH5 JAM3 KDR KIAA1549L KIAA2013 KLK10 KLK13 KLK7 KLK8 KLRB1 KNG1 KYAT3 LAG3 LAMC2 LANCL1 LBP LCT LEAP2 LECT2 LEPR LGALS2 LGALS3 LGALS3BP LGALS4 LGALS9 LGMN LHB LILRA3 LILRA4 LILRA5 LILRA6 LILRB1 LILRB2 LILRB5 LIPN LMAN2L LMNB1 LPA LRIG3 LRP11 LRP12 LRP8 LRPAP1 LRRC15 LRRC4C LRRN1 LSAMP LY9 LYVE1 MAN1A2 MAN1C1 MAN2B2 MANBA MANEA MANF MANSC1 MANSC4 MAPK13 MAPKAPK2 MATN4 MBL2 MCAM METTL24 MFAP2 MFGE8 MGAT2 MGAT4B MGP MIA MMP1 MMP10 MMP12 MMP7 MMP8 MMP9 MPO MRC2 MSMB MTHFS MTRF1L MXRA7 MYORG NAAA NAGK NAGPA NCAM1 NCAM2 NCR1 NEGR1 NELL1 NEO1 NFASC NID2 NLGN2 NMB NMRAL1 NOG NPNT NPPB NPTX1 NPTXR NPW NQO1 NQO2 NRP1 NRP2 NT5C NTM NTN1 NTN4 NTNG1 NTRK3 NUDT12 NUDT9 OAF OAS1 OBP2B OLFM1 OLFM2 ORM1 OSCAR OSMR OXT PAM PATE4 PCBD1 PCDH9 PCOLCE PCOLCE2 PCSK1 PCSK9 PCYOX1 PDCD1LG2 PDCD5 PDE5A PDGFD PDGFRB PDIA3 PDIA5 PDLIM4 PEAR1 PEBP1 PENK PF4V1 PGLYRP1 PGLYRP2 PGM1 PI3 PIANP PIGR PIP PKDCC PLA2G2A PLA2R1 PLAT PLAU PLAUR PLEKHA7 PLG PLXNA1 PLXNB2 PLXNC1 PNLIPRP2 POFUT1 POFUT3 POGLUT1 POGLUT3 POMGNT2 POSTN PPA1 PPID PPIE PPIL1 PPP3CA PPT1 PRCP PRDX6 PREP PROK2 PRSS22 PRSS57 PRTN3 PRXL2A PSAP PSAPL1 PSG3 PSG4 PSMB1 PTGDS PTGFRN PTGR1 PTHLH PTN PTPRU PXDN PYY PZP QDPR QPCT QPCTL QSOX1 QSOX2 RAB6B RARRES1 RARRES2 RBP4 RECQL REG1A REG3G REG4 RELT RET RETN RFESD RGMA RGMB RIDA RMDN1 RNASE1 RNASE2 RNASE3 RNASE4 RNASE6 RNPEP ROR1 RPN1 RRM2B RSPO3 RSPO4 RTN4R S100A4 S100A7 SCARF1 SCARF2 SCG3 SCUBE1 SECTM1 SELL SELP SELPLG SEMA3C SEMA3E SEMA3G SEMA4C SEMA4D SEMA5A SERPINA1 SERPINA11 SERPINA3 SERPINA4 SERPINE2 SERPINF1 SERPINF2 SFRP4 SFTPB SHANK3 SHBG SHMT1 SIGLEC12 SIGLEC14 SIGLEC6 SIGLEC7 SIGLEC9 SIRPA SIRPB1 SIRPG SLAMF7 SLITRK3 SMOC1 SMPD1 SNCA SOD3 SPARCL1 SPATA20 SPINK1 SPINK2 SPINK5 SPINK6 SPINT2 SPINT3 SPOCK2 SPOCK3 SPON1 SPON2 SRL ST3GAL1 ST3GAL6 ST6GALNAC6 SULT2A1 SVEP1 SWAP70 TAPBPL TCN1 TCN2 TEK TEPSIN TF TFF1 TGFB1 TGFBI THBS2 THBS4 THSD1 TIE1 TIMP2 TIMP3 TIMP4 TIRAP TLR4 TMEM106B TMEM132A TMEM132C TMEM132D TMEM190 TNFAIP6 TNFRSF10B TNFRSF11A TNFRSF19 TNFRSF6B TNFSF12 TPSAB1 TPST1 TPST2 TREM1 TREM2 TREML1 TREML2 TXNDC15 TYMP TYRO3 UBASH3B UCMA UGT1A6 ULBP3 UNC5C UNC5D UROS UST UXS1 VAV1 VEGFA VEGFC VIT VSIR VWA2 VWC2 WARS1 WFDC1 WFDC5 WFIKKN1 WFIKKN2 XCL1 XXYLT1 ZG16B
Column: 384_2024_4744_MOESM1_ESM.xlsx-Sheet1-Supplementary_Table1_Plasma_protein_data_from_the_study_by_Zheng_et_al

Genes (1531): A1BG A2M A2ML1 A4GALT AARS1 ABHD10 ABL2 ABLIM3 ABO ACAA1 ACADM ACADSB ACADVL ACAN ACAT1 ACAT2 ACBD7 ACE ACOT13 ACOT8 ACP1 ACP5 ACP6 ACVRL1 ACY1 ACYP2 ADA2 ADAM22 ADAM23 ADAMTS13 ADAMTS5 ADAMTSL1 ADAMTSL2 ADGRE2 ADGRF5 ADGRG1 ADH1A ADH4 ADH5 ADH6 ADH7 ADI1 ADIPOQ ADM2 ADSS1 AFM AGAP2 AGER AGFG1 AGRN AGRP AGT AHSG AIF1 AIF1L AKR1A1 AKR1B1 AKR1C3 AKR1C4 AKR7A2 AKR7A3 ALAD ALCAM ALDH1A1 ALDH2 ALDH3A1 ALDH3B1 ALDH6A1 ALDOB ALDOC ALKBH3 ALOX15B ALPG ALPP AMBP AMIGO2 AMY2A AMY2B ANG ANGPT2 ANGPTL1 ANGPTL3 ANKRD27 ANTXR2 ANXA1 ANXA11 ANXA2 ANXA4 ANXA5 AOC1 AP1G2 AP2A2 APCDD1 APCS APLP2 APMAP APOA4 APOA5 APOB APOBEC3G APOC1 APOC3 APOE APOF APOH APOL1 APOL3 APOM APP ARB2A ARFIP1 ARG2 ARHGAP25 ARHGAP45 ARHGEF25 ARL3 ARPC1B ARRB1 ARSA ARSB ARSK ART3 ART4 ASAH2 ASF1A ASGR1 ASIP ASL ASMTL ASPH ASPN ASRGL1 ATF6B ATOX1 ATP1B2 ATRN ATXN3 AZGP1 B3GALT6 B3GAT3 B3GLCT B3GNT2 B3GNT8 B4GALT1 B4GALT2 B4GALT6 B4GALT7 BCAM BCAN BCAT2 BCHE BCL10 BDH2 BDNF BET1L BID BIN1 BMPER BOC BOLA1 BOLA3 BPHL BPI BPIFB1 BPNT2 BRSK2 BST1 BTC BTD BTN3A3 BTNL8 BTNL9 C1GALT1C1 C1QC C1QL1 C1QTNF3 C1QTNF5 C1QTNF9 C1R C1RL C1S C1orf198 C2 C3 C4BPA C5 C6 C7 C8G C9 CA1 CA10 CA11 CA13 CA3 CA5B CA6 CA8 CABLES2 CACNA2D3 CACYBP CADM1 CALCB CALCOCO2 CAMK2D CAMKK1 CAPG CARD9 CASP3 CASS4 CAT CBL CBLN1 CBLN4 CBR1 CBR3 CCDC126 CCDC134 CCDC80 CCL11 CCL14 CCL15 CCL16 CCL17 CCL18 CCL21 CCL22 CCL23 CCL25 CCL3 CCL5 CCL7 CCL8 CCM2 CCN4 CCN5 CCNH CCS CD109 CD14 CD163 CD177 CD200 CD200R1 CD209 CD274 CD300A CD300C CD33 CD36 CD40LG CD46 CD48 CD55 CD58 CD59 CD5L CD68 CD7 CD72 CD8A CDCP1 CDH17 CDH5 CDHR5 CDKN1B CDNF CDON CEL CELA2A CEMIP2 CERT1 CETN3 CFB CFD CFH CFHR1 CFHR2 CFHR4 CFHR5 CFI CFL2 CHAD CHCHD10 CHGA CHI3L1 CHIT1 CHKB CHL1 CHMP2B CHMP3 CHRDL1 CHRDL2 CHST11 CHST12 CHST15 CHST4 CHST9 CKMT2 CLEC11A CLEC12A CLEC1B CLEC3B CLEC4C CLIC5 CLMP CLN5 CLPS CLSTN1 CLSTN2 CMBL CNDP1 CNN1 CNP CNPY3 CNRIP1 CNTFR CNTN1 CNTN2 CNTN4 CNTN5 CNTNAP2 COCH COL10A1 COL11A2 COL15A1 COL18A1 COL2A1 COL6A1 COL6A2 COL6A3 COL9A1 COLEC10 COLEC11 COLEC12 COLGALT1 COMP COMT CPA4 CPB1 CPB2 CPM CPN2 CPNE1 CPOX CPQ CPXM1 CPZ CR1 CR2 CRABP2 CRADD CRAT CREB3L4 CREG1 CRELD1 CRHBP CRIPTO CRISP2 CRISPLD2 CRLF1 CRNN CROT CRP CRTAC1 CRTAM CRYBB1 CRYGD CRYZ CSF1R CSF2RA CSF2RB CSGALNACT2 CSRP1 CST1 CST2 CST3 CST4 CST5 CST6 CST7 CTRB1 CTRB2 CTSB CTSD CTSE CTSF CTSH CTSO CTSS CTSV CTSZ CX3CL1 CXCL1 CXCL11 CXCL12 CXCL16 CXCL5 CXCL6 CXCL9 CYB5A CYB5D2 CYB5R2 CYTL1 DAPK2 DAPP1 DARS1 DARS2 DBI DBNL DCLK1 DCTD DCTPP1 DCXR DDC DDT DDX19A DDX19B DECR2 DEF6 DEFA5 DEFB1 DHX58 DKK1 DKK3 DKKL1 DLD DLG3 DLK1 DLK2 DLL1 DNAJB11 DNAJB12 DNAJB14 DNAJB4 DNAJB6 DNAJC10 DNAJC17 DNAJC27 DNAJC30 DNER DNPH1 DPEP1 DPEP2 DPP7 DPT DPY30 DSC2 DSCAM DSG2 DTD1 DTD2 DTYMK DUSP28 EBI3 ECH1 ECI1 ECI2 ECM1 EDA EDAR EFEMP1 EFNA5 EFNB1 EFS EGF EGFL6 EGFLAM EGFR EGLN1 EHBP1 EIF1AD ELANE ELMO1 EMILIN3 ENDOU ENG ENGASE ENO2 ENO3 ENPEP ENPP2 ENPP5 ENPP6 ENPP7 ENSA ENTPD1 ENTPD5 ENTPD6 EPB41 EPHA1 EPHA10 EPHA2 EPHA4 EPHA5 EPHB1 EPHB2 EPHB6 ERAP1 ERAP2 ERBB3 EREG ERN1 ERO1B ESAM ESD ESM1 ESS2 ETFA EVA1C EVL F10 F11 F13B F2 F5 F7 F9 FABP1 FABP2 FAH FAHD1 FAIM FAM151A FAM162A FAM171B FAM177A1 FAM20A FAM20B FAM234B FAM3B FAM3D FAP FAS FASN FBLN1 FBLN5 FBP1 FBP2 FCER2 FCGR2A FCGR2B FCGR3A FCGR3B FCMR FCN1 FCN2 FCN3 FCRL1 FCRL3 FCRL4 FCRL6 FCRLB FER FETUB FGF2 FGFBP3 FGFR1 FGFR3 FGG FGL1 FGR FH FHIT FIS1 FJX1 FKBP1B FKBP4 FKBP7 FLII FLRT2 FLRT3 FLT4 FMOD FN1 FOLH1 FOLR3 FOXJ2 FRZB FSTL1 FSTL3 FSTL4 FTCD FUT3 FUT5 FUT8 GAA GABARAPL2 GALNT16 GAS6 GATM GBP1 GBP2 GC GCA GCDH GCKR GCLM GDF15 GDI2 GFRA1 GFRA2 GFRAL GGH GGPS1 GHR GKN2 GLA GLCE GLIPR2 GLO1 GLRX GLRX2 GLRX3 GLTPD2 GLUL GLYAT GM2A GMPR GMPR2 GNLY GNMT GNPDA1 GNPNAT1 GNPTG GNRH2 GOLM1 GP1BA GP5 GP6 GPC1 GPC5 GPC6 GPCPD1 GPD1 GPNMB GPX7 GRAMD1C GREM1 GRHPR GRN GRPEL1 GSN GSR GSS GSTA1 GSTM1 GSTM3 GSTM4 GSTO1 GSTP1 GSTT1 GSTT2B GSTZ1 GUCA2B GUK1 GUSB GXYLT1 GZMB GZMK GZMM H6PD HABP4 HADH HAGH HAPLN1 HAPLN4 HAVCR1 HAVCR2 HBZ HDGF HDHD2 HDHD3 HEBP1 HEXB HEXIM1 HEXIM2 HGD HGF HGFAC HHIP HIBCH HINT1 HJV HK2 HLA-DQA2 HMG20B HMOX1 HNRNPAB HOMER2 HP HPCAL1 HPGDS HPSE HRG HS3ST3B1 HS6ST1 HS6ST3 HSD17B10 HSD17B14 HSD17B7 HSF1 HSP90B1 HSPA1A HSPA1L HSPB1 HSPG2 HTATIP2 HTN3 HTRA1 HYAL1 IBSP ICAM1 ICAM4 ICAM5 ICOSLG IDE IDH1 IDI1 IDI2 IDUA IFIT3 IFNAR1 IFNGR2 IFNLR1 IGBP1 IGDCC4 IGF2R IGFALS IGFBP1 IGFBP3 IGFBP7 IGFLR1 IGLL1 IGSF8 IHH IL10RB IL11RA IL12B IL12RB1 IL13RA1 IL15RA IL16 IL17B IL17RA IL17RD IL18R1 IL18RAP IL1R1 IL1R2 IL1RAP IL1RN IL22RA2 IL27RA IL2RB IL33R IL36R IL3RA IL5RA IL6R IL6ST IL7R IL9 IMPA1 INHBB INHBC INPP5B INSL5 IRAG1 IRAK4 IRF3 ISCU ISG15 ISLR2 ISOC1 ITGA2 ITIH1 ITIH2 ITIH3 ITIH4 ITIH5 ITLN1 ITPA ITPKA IVD KCNAB2 KDR KIAA1549L KIAA2013 KIR2DL3 KIR2DL4 KL KLB KLC1 KLK10 KLK11 KLK12 KLK13 KLK14 KLK3 KLK7 KLK8 KLKB1 KLRB1 KNG1 KPNA6 KREMEN1 KRT5 KYAT3 KYNU LAG3 LAMC2 LANCL1 LAP3 LARGE1 LBP LCN1 LCP1 LCT LDHA LDHC LDLRAP1 LEAP2 LECT2 LEFTY2 LEPR LGALS2 LGALS3 LGALS3BP LGALS4 LGALS8 LGALS9 LGALSL LGMN LGR4 LHB LIFR LILRA2 LILRA3 LILRA4 LILRA5 LILRA6 LILRB1 LILRB2 LILRB3 LILRB5 LIMA1 LINGO1 LIPN LMAN2 LMAN2L LPO LRIG1 LRIG3 LRP11 LRP12 LRP4 LRP8 LRPAP1 LRRC15 LRRC4C LRRTM1 LRRTM4 LSAMP LTF LUM LY75 LY9 LYN LYPD3 LYPLAL1 LYVE1 LYZ MAD1L1 MAGI2 MAN1A2 MAN1C1 MAN2B2 MANBA MANEA MANF MANSC1 MANSC4 MAP2K1 MAPK12 MAPK13 MAPK3 MAPK9 MAPKAPK2 MAPRE2 MASP1 MATN2 MATN3 MATN4 MAX MBL2 MCEE MCF2L MCL1 MDGA1 MDK MET METTL24 MFAP2 MFAP4 MFGE8 MFNG MGAT2 MGAT4B MGAT4C MGP MIA MICB MINPP1 MLN MLYCD MMAB MMP1 MMP10 MMP12 MMP13 MMP16 MMP19 MMP7 MMP8 MMP9 MPL MPO MPPED2 MRC1 MRC2 MSMB MSR1 MST1 MTFR1 MTHFD1 MTHFD2 MTHFS MTHFSD MTIF3 MTMR6 MTPAP MTRF1L MUC16 MVD MX1 MXRA7 MXRA8 MYBPC1 MYDGF MYO6 MYOC MYORG MYZAP MZB1 NAAA NADK NAE1 NAGK NAGLU NAGPA NANS NAP1L4 NAPG NAXE NCAM1 NCAM2 NCAN NCR1 NCR3 NDE1 NDRG3 NDST1 NEGR1 NEK7 NELL1 NEO1 NFASC NFKB1 NFU1 NHEJ1 NID1 NID2 NISCH NIT2 NLGN1 NLGN2 NLGN4X NMB NME4 NMRAL1 NMRK1 NOG NOTCH1 NOTUM NPL NPNT NPPB NPTX1 NPTX2 NPTXR NPW NQO1 NQO2 NRP1 NRXN3 NSF NT5C NT5C2 NT5C3A NT5C3B NT5DC3 NT5E NT5M NTM NTN1 NTN4 NTNG1 NTRK3 NUCB1 NUDCD3 NUDT1 NUDT12 NUDT2 NUDT5 NUDT9 OAF OBP2B OGN OLA1 OLFM1 OLFM2 OLFM3 OLFML3 OMG OSMR OTC OVCA2 OXT PACSIN3 PALM PAM PARK7 PARVA PATE4 PC PCBD1 PCDH9 PCNP PCOLCE PCOLCE2 PCSK1 PCSK1N PCSK2 PCSK7 PCSK9 PCYOX1 PDCD1LG2 PDCD5 PDCD6 PDCD6IP PDE3A PDE4A PDE5A PDGFC PDGFD PDGFRA PDGFRB PDGFRL PDHX PDIA5 PDK1 PDK2 PDLIM1 PDLIM4 PDXK PEAR1 PEBP1 PECR PENK PF4 PF4V1 PFKM PGLS PGLYRP1 PGLYRP2 PGLYRP3 PGM1 PGM2 PGP PHEX PHPT1 PI3 PIANP PIGR PILRA PIN4 PIP PIP4K2A PIR PKDCC PKLR PKP2 PLA2G12B PLA2G2A PLA2G7 PLA2R1 PLAT PLAU PLAUR PLCG1 PLCG2 PLD3 PLEK PLEKHA1 PLEKHA7 PLG PLOD2 PLTP PLXDC2 PLXNA1 PLXNA4 PLXNB2 PLXNB3 PLXNC1 PLXND1 PMEL PMM1 PMM2 PMVK PNKP PNLIPRP1 PNLIPRP2 PNP POFUT1 POFUT3 POGLUT1 POGLUT3 POLI POLM POMGNT2 POR POSTN PPA1 PPCS PPFIA1 PPIC PPID PPIE PPIL1 PPP1R14A PPT1 PRCP PRDX1 PRDX3 PREP PRG3 PRKCA PRKCSH PRMT3 PROC PROK2 PROS1 PRPSAP1 PRPSAP2 PRSS2 PRSS22 PRSS27 PRSS3 PRSS57 PRSS8 PRTN3 PRXL2A PSAP PSAPL1 PSAT1 PSG3 PSG4 PSG5 PSG7 PSG9 PSMB1 PSMB4 PSMD9 PTGDS PTGES2 PTGFRN PTGR1 PTGR3 PTHLH PTK7 PTN PTPN7 PTPN9 PTPRJ PTPRU PXDN PYGL PZP QDPR QPCT QPCTL QSOX2 RAB1A RAB22A RAB2B RAB31 RAB6B RALB RAP1GDS1 RARRES1 RARRES2 RBM17 RBP1 RBP4 RBP5 RBP7 RECQL REG1A REG1B REG3A REG3G REG4 REN RET RETN REXO2 RFK RGMA RGMB RGS18 RHOC RIDA RIGI RMDN1 RNASE1 RNASE2 RNASE3 RNASE4 RNASE6 RNASET2 RNPEP ROBO1 ROBO2 ROR1 ROR2 RPE RPIA RPS6KA1 RRAS2 RRM2B RSPO1 RSPO3 RSPO4 RTN4IP1 RTN4R RTP4 S100A12 S100A14 S100A16 S100A2 S100A7 SAA1 SAA2 SAA4 SAR1A SARS2 SAT2 SBDS SCARA5 SCARF1 SCARF2 SCG3 SCGB3A1 SCIN SCO2 SCUBE1 SCUBE3 SDCBP2 SDF2 SDF2L1 SDSL SECTM1 SELE SELENOW SELL SELP SELPLG SEMA3C SEMA3E SEMA3G SEMA4A SEMA4D SEMA5A SEMA6B SEPSECS SERPINA1 SERPINA10 SERPINA11 SERPINA12 SERPINA3 SERPINA4 SERPINA5 SERPINA7 SERPINA9 SERPINB1 SERPINB13 SERPINB5 SERPINB8 SERPINE1 SERPINE2 SERPINF1 SERPINF2 SERPING1 SERPINH1 SEZ6L SF3B4 SFRP1 SFRP4 SFTPB SFTPD SGK3 SH2D1A SH3BGRL2 SH3BGRL3 SH3BP2 SH3GLB2 SHBG SHMT1 SIAE SIGLEC1 SIGLEC12 SIGLEC14 SIGLEC5 SIGLEC6 SIGLEC7 SIGLEC9 SIRPA SIRPB1 SIRPG SIRT3 SLAMF6 SLAMF7 SLITRK3 SLITRK4 SLITRK5 SLITRK6 SLPI SMAP1 SMOC1 SMOC2 SMPD1 SMPDL3A SNAP29 SNCA SNPH SNUPN SNX1 SNX8 SOD3 SORD SPARCL1 SPATA20 SPHK1 SPHK2 SPINK1 SPINK2 SPINK4 SPINK5 SPINK6 SPINK7 SPINT1 SPINT2 SPINT3 SPOCK2 SPOCK3 SPON1 SPON2 SPP1 SRA1 SRGN SRI SRL ST3GAL1 ST3GAL6 STAMBPL1 STARD5 STAT3 STAT6 STC1 STIM1 STX7 SULT1A3 SULT1C2 SULT2A1 SV2A SVEP1 SWAP70 SYK SYT11 SYTL4 TAC1 TAGLN TAGLN2 TAPBP TAPBPL TAX1BP3 TBCB TBCE TCEA2 TCL1A TCN1 TCN2 TEC TEK TEPSIN TES TESC TF TFF1 TFF2 TFF3 TFPI TFRC TGFBI TGFBR3 TGM2 TGM3 THBS2 THBS4 THG1L THSD1 TIE1 TIMD4 TIMP3 TIMP4 TIRAP TK2 TLE5 TLR1 TLR3 TMEFF1 TMEM106A TMEM106B TMEM132A TMEM132B TMEM132C TMEM132D TMEM190 TMEM9 TNC TNFAIP3 TNFAIP6 TNFAIP8 TNFRSF11B TNFRSF17 TNFRSF19 TNFRSF1B TNFRSF21 TNFRSF6B TNFSF12 TNFSF14 TNFSF8 TNR TNXB TP53I3 TPP1 TPSAB1 TPST1 TPST2 TRDMT1 TREM1 TREM2 TREML2 TRIM3 TSG101 TSTD1 TTL TWSG1 TXNDC15 TXNDC5 TXNL4B TYRO3 UBASH3B UBE2C UBE2F UBLCP1 UCMA UGDH UGT1A1 UGT1A6 ULK3 UNC45A UNC5B UNC5C UNC5D UPP1 UROD UROS USP15 USP8 UST UXS1 VAMP7 VARS1 VEGFA VEGFC VEGFD VIM VIT VNN2 VPS26A VSIR VWA1 VWA2 VWC2 VWF WARS1 WFDC1 WFIKKN1 WFIKKN2 WIF1 WWOX XCL2 XG XRCC4 XXYLT1 YEATS4 YWHAB ZFAND1 ZG16B
Column: 384_2024_4744_MOESM1_ESM.xlsx-Sheet2-Supplementary_Table2_Plasma_protein_data_from_the_study_by_Pietzner_et_al

Genes (1574): A1BG A2M A2ML1 A4GALT AARS1 ABHD10 ABL2 ABLIM3 ABO ACAA1 ACADM ACADSB ACADVL ACAN ACAT1 ACAT2 ACBD7 ACE ACHE ACOT13 ACOT8 ACP1 ACP5 ACP6 ACVRL1 ACY1 ACYP2 ADA2 ADAM12 ADAM19 ADAM22 ADAM23 ADAMTS13 ADAMTS5 ADAMTSL1 ADAMTSL2 ADGRE2 ADGRF5 ADGRG1 ADH1A ADH4 ADH5 ADH6 ADH7 ADI1 ADIPOQ ADM ADM2 ADSS1 AFM AFP AGAP2 AGER AGFG1 AGRN AGRP AGT AHSG AIF1 AIF1L AKR1A1 AKR1B1 AKR1C1 AKR1C3 AKR1C4 AKR7A2 AKR7A3 ALAD ALCAM ALDH1A1 ALDH2 ALDH3A1 ALDH3B1 ALDH6A1 ALDOB ALDOC ALKBH3 ALOX15B ALPG ALPP AMBP AMIGO2 AMY1A AMY2A AMY2B ANG ANGPT2 ANGPTL1 ANGPTL3 ANKRD27 ANTXR2 ANXA1 ANXA11 ANXA2 ANXA4 ANXA5 AOC1 AP1G2 AP2A2 APCDD1 APCS APLP2 APMAP APOA1 APOA4 APOA5 APOB APOBEC3G APOC1 APOC3 APOE APOF APOH APOL1 APOL3 APOM APP ARB2A ARFIP1 ARG2 ARHGAP1 ARHGAP25 ARHGAP45 ARHGEF25 ARL3 ARPC1B ARRB1 ARSA ARSB ARSK ART3 ART4 ASAH2 ASF1A ASGR1 ASIP ASL ASPH ASPN ASRGL1 ATF6B ATOX1 ATP1B2 ATRN ATXN3 AZGP1 AZU1 B3GALT6 B3GAT3 B3GLCT B3GNT2 B3GNT8 B4GALT1 B4GALT2 B4GALT6 B4GALT7 BCAM BCAN BCAT2 BCHE BCL10 BDH2 BDNF BET1L BID BIN1 BMPER BOC BOLA1 BOLA3 BPHL BPI BPIFA2 BPIFB1 BPNT2 BRSK2 BST1 BTC BTD BTN3A3 BTNL8 BTNL9 C1QC C1QL1 C1QTNF3 C1QTNF5 C1QTNF9 C1R C1RL C1S C1orf198 C1orf56 C2 C3 C4BPA C5 C6 C7 C8G C9 CA1 CA10 CA11 CA13 CA3 CA6 CA8 CABLES2 CACNA2D3 CACYBP CADM1 CALCB CALCOCO2 CAMK2D CAMKK1 CAPG CARD9 CASP3 CASS4 CAT CBL CBLN1 CBLN4 CBR1 CBR3 CCDC126 CCDC134 CCDC80 CCL11 CCL14 CCL15 CCL16 CCL17 CCL18 CCL21 CCL22 CCL23 CCL25 CCL27 CCL3 CCL3L1 CCL4 CCL4L1 CCL5 CCL7 CCL8 CCM2 CCN2 CCN4 CCN5 CCNH CCS CD109 CD14 CD163 CD177 CD200 CD200R1 CD209 CD274 CD300A CD300C CD300E CD33 CD36 CD46 CD48 CD55 CD58 CD59 CD5L CD68 CD7 CD72 CD8A CDCP1 CDH11 CDH17 CDH5 CDHR5 CDKN1B CDNF CDON CEL CELA2A CEMIP2 CERT1 CETN3 CFB CFD CFH CFHR1 CFHR2 CFHR4 CFHR5 CFI CFL2 CHAD CHCHD10 CHGA CHI3L1 CHIT1 CHKB CHL1 CHMP2B CHMP3 CHRDL2 CHST11 CHST12 CHST15 CHST4 CHST9 CKM CKMT2 CLEC11A CLEC12A CLEC1B CLEC3B CLEC4C CLIC5 CLMP CLN5 CLPS CLSTN1 CLSTN2 CMBL CNDP1 CNN1 CNP CNPY3 CNRIP1 CNTFR CNTN1 CNTN2 CNTN4 CNTN5 CNTNAP2 COCH COL10A1 COL11A2 COL15A1 COL18A1 COL2A1 COL6A1 COL6A2 COL6A3 COL9A1 COLEC10 COLEC11 COLEC12 COLGALT1 COMP COMT CP CPA4 CPB1 CPB2 CPM CPN2 CPNE1 CPOX CPQ CPXM1 CPZ CR1 CR2 CRABP2 CRADD CRAT CREB3L4 CREG1 CRELD1 CRHBP CRIPTO CRISP2 CRISPLD2 CRLF1 CRNN CROT CRP CRTAC1 CRTAM CRYBB1 CRYGD CRYZ CSF1 CSF1R CSF2RB CSGALNACT2 CSRP1 CST1 CST2 CST3 CST4 CST5 CST6 CST7 CTRB1 CTRB2 CTSB CTSC CTSD CTSE CTSF CTSH CTSO CTSS CTSV CTSZ CX3CL1 CXCL1 CXCL10 CXCL11 CXCL12 CXCL16 CXCL5 CXCL6 CXCL9 CYB5A CYB5D2 CYB5R2 CYTL1 DAPK2 DAPP1 DARS1 DARS2 DBI DBNL DCBLD2 DCLK1 DCTD DCTPP1 DCXR DDC DDT DDX19A DDX19B DECR2 DEF6 DEFA1 DEFA5 DEFB1 DEFB104A DHX58 DKK1 DKK2 DKK3 DKKL1 DLD DLK1 DLK2 DLL1 DNAJB11 DNAJB12 DNAJB14 DNAJB4 DNAJB6 DNAJC10 DNAJC17 DNAJC27 DNAJC30 DNER DNPH1 DPEP1 DPEP2 DPP7 DPT DPY30 DSC2 DSCAM DSG2 DTD1 DTD2 DTYMK DUSP28 DUT DYNLL2 EBI3 ECH1 ECI1 ECI2 ECM1 EDAR EFEMP1 EFNA5 EFS EGF EGFLAM EGFR EGLN1 EHBP1 EIF1AD ELANE ELMO1 EMILIN3 ENDOU ENG ENGASE ENO2 ENO3 ENPEP ENPP2 ENPP5 ENPP6 ENPP7 ENSA ENTPD1 ENTPD5 ENTPD6 EPB41 EPHA1 EPHA10 EPHA2 EPHA4 EPHA5 EPHB1 EPHB2 EPHB6 ERAP1 ERAP2 ERBB3 EREG ERLEC1 ERN1 ERO1B ESAM ESD ESM1 ESS2 ETFA EVA1C EVL F10 F11 F13B F2 F5 F7 FABP1 FABP2 FAH FAHD1 FAIM FAM151A FAM162A FAM171B FAM177A1 FAM20A FAM20B FAM234B FAM3B FAM3D FAP FAS FASN FBLN1 FBLN5 FBP1 FBP2 FCER2 FCGR2A FCGR2B FCGR3A FCGR3B FCMR FCN1 FCN2 FCN3 FCRL1 FCRL3 FCRL4 FCRL6 FCRLB FER FETUB FGF2 FGFBP3 FGFR1 FGFR3 FGG FGL1 FGR FH FHIT FIS1 FJX1 FKBP1B FKBP4 FKBP7 FLII FLRT2 FLRT3 FLT4 FMOD FN1 FOLH1 FOLR3 FOXJ2 FRZB FSTL1 FSTL3 FSTL4 FTCD FUT3 FUT5 FUT8 GAA GABARAPL2 GALNT16 GALP GAS6 GATM GBP1 GBP2 GC GCA GCDH GCKR GCLM GDF15 GDI2 GFRA1 GFRA2 GFRAL GGH GGPS1 GHR GKN2 GLCE GLIPR2 GLO1 GLRX GLRX2 GLRX3 GLTPD2 GLUL GLYAT GM2A GMPR GMPR2 GNLY GNMT GNPDA1 GNPNAT1 GNPTG GNRH2 GOLM1 GP1BA GP5 GP6 GPC1 GPC5 GPC6 GPCPD1 GPD1 GPNMB GPX7 GRAMD1C GREM1 GRHPR GRN GRPEL1 GSN GSR GSS GSTA1 GSTM1 GSTM3 GSTM4 GSTO1 GSTP1 GSTT1 GSTT2B GSTZ1 GUCA2B GUK1 GUSB GXYLT1 GZMB GZMK GZMM H6PD HABP4 HADH HAGH HAPLN1 HAPLN4 HAVCR1 HAVCR2 HBZ HDGF HDHD2 HDHD3 HEBP1 HEXB HEXIM1 HEXIM2 HGD HGF HGFAC HHIP HIBCH HINT1 HJV HK2 HLA-DQA2 HMG20B HMOX1 HNRNPAB HOMER2 HP HPCAL1 HPGDS HPSE HPX HRG HS3ST3B1 HS6ST1 HS6ST3 HSD17B14 HSD17B7 HSF1 HSP90B1 HSPA1A HSPA1L HSPB1 HSPG2 HTATIP2 HTN3 HTRA1 HYAL1 IBSP ICAM1 ICAM4 ICAM5 ICOSLG IDE IDH1 IDI1 IDI2 IDO1 IDUA IFI16 IFIT3 IFNAR1 IFNGR2 IFNLR1 IGDCC4 IGF2R IGFALS IGFBP1 IGFBP3 IGFBP5 IGFBP7 IGFLR1 IGLL1 IGSF8 IHH IL10RB IL11RA IL12B IL12RB1 IL12RB2 IL15RA IL16 IL17B IL17RA IL17RB IL17RD IL18 IL18R1 IL18RAP IL1R1 IL1R2 IL1RAP IL1RN IL22RA2 IL23R IL27RA IL2RB IL33R IL36R IL5RA IL6R IL6ST IL7 IL7R IL9 IMPA1 INHBB INHBC INPP5B INSL5 IRAG1 IRAK4 IRF3 ISCU ISG15 ISLR2 ISOC1 ITGA2 ITIH1 ITIH2 ITIH3 ITIH4 ITIH5 ITLN1 ITPA ITPKA IVD JAM3 KCNAB2 KDR KIAA1549L KIAA2013 KIR2DL3 KIR2DL4 KL KLB KLC1 KLK10 KLK11 KLK12 KLK13 KLK14 KLK3 KLK7 KLK8 KLKB1 KLRB1 KNG1 KPNA6 KREMEN1 KRT5 KYAT3 KYNU LAG3 LAMC2 LANCL1 LAP3 LARGE1 LBP LCN1 LCP1 LCT LDHA LDHC LDLRAP1 LEAP2 LECT2 LEFTY2 LEPR LGALS2 LGALS3 LGALS3BP LGALS4 LGALS8 LGALS9 LGALSL LGMN LGR4 LHB LIFR LILRA2 LILRA3 LILRA4 LILRA5 LILRA6 LILRB1 LILRB2 LILRB3 LILRB5 LIMA1 LINGO1 LIPN LMAN2 LMAN2L LMNB1 LPA LPO LRIG1 LRIG3 LRP11 LRP12 LRP4 LRP8 LRPAP1 LRRC15 LRRC4C LRRN1 LRRTM1 LRRTM4 LSAMP LTF LUM LY75 LY9 LYN LYPD3 LYPLAL1 LYVE1 LYZ MAD1L1 MAGI2 MAN1A2 MAN1C1 MAN2B2 MANBA MANEA MANF MANSC1 MANSC4 MAP2K1 MAPK12 MAPK13 MAPK3 MAPK9 MAPKAPK2 MAPRE2 MASP1 MATN2 MATN3 MATN4 MAX MBL2 MCAM MCEE MCF2L MCL1 MDGA1 MDK MET METTL24 MFAP2 MFAP4 MFGE8 MFNG MGAT2 MGAT4B MGAT4C MGP MIA MICB MINPP1 MLN MLYCD MMAB MMP1 MMP10 MMP12 MMP13 MMP16 MMP19 MMP7 MMP8 MMP9 MPL MPO MPPED2 MRC1 MRC2 MSMB MSR1 MST1 MTFR1 MTHFD1 MTHFD2 MTHFS MTHFSD MTIF3 MTMR6 MTPAP MTRF1L MUC16 MVD MX1 MXRA7 MXRA8 MYBPC1 MYDGF MYO6 MYOC MYORG MYZAP MZB1 NAAA NADK NAE1 NAGK NAGLU NAGPA NANS NAP1L4 NAPG NAXE NCAM1 NCAM2 NCAN NCR1 NCR3 NDE1 NDRG3 NDST1 NEGR1 NEK7 NELL1 NEO1 NFASC NFKB1 NFU1 NHEJ1 NID1 NID2 NISCH NIT2 NLGN1 NLGN2 NMB NME4 NMRAL1 NMRK1 NOG NOTCH1 NOTUM NPL NPNT NPPB NPTX1 NPTX2 NPTXR NPW NQO1 NQO2 NRP1 NRP2 NRXN3 NSF NT5C NT5C2 NT5C3A NT5C3B NT5DC3 NT5E NT5M NTM NTN1 NTN4 NTNG1 NTRK3 NUCB1 NUDCD3 NUDT1 NUDT12 NUDT2 NUDT5 NUDT9 OAF OAS1 OBP2B OGN OLA1 OLFM1 OLFM2 OLFM3 OLFML3 OMG ORM1 OSCAR OSMR OVCA2 OXT PACSIN3 PALM PAM PARK7 PARVA PATE4 PC PCBD1 PCDH9 PCNP PCOLCE PCOLCE2 PCSK1 PCSK2 PCSK7 PCSK9 PCYOX1 PDCD1LG2 PDCD5 PDCD6 PDCD6IP PDE3A PDE4A PDE5A PDGFC PDGFD PDGFRA PDGFRB PDGFRL PDHX PDIA3 PDIA5 PDK1 PDK2 PDLIM1 PDLIM4 PDXK PEAR1 PEBP1 PECR PENK PF4 PF4V1 PFKM PGLS PGLYRP1 PGLYRP2 PGLYRP3 PGM1 PGM2 PGP PHPT1 PI3 PIANP PIGR PILRA PIP PIP4K2A PKDCC PKLR PKP2 PLA2G12B PLA2G2A PLA2G7 PLA2R1 PLAT PLAU PLAUR PLCG1 PLCG2 PLD3 PLEK PLEKHA1 PLEKHA7 PLG PLOD2 PLTP PLXDC2 PLXNA1 PLXNA4 PLXNB2 PLXNC1 PLXND1 PMEL PMM1 PMM2 PMVK PNKP PNLIPRP1 PNLIPRP2 PNP POFUT1 POFUT3 POGLUT1 POGLUT3 POLI POLM POMGNT2 POR POSTN PPA1 PPCS PPFIA1 PPIC PPID PPIE PPIL1 PPP1R14A PPP3CA PPT1 PRCP PRDX1 PRDX3 PRDX6 PREP PRG3 PRKCA PRKCSH PRMT3 PROC PROK2 PROS1 PRPSAP1 PRPSAP2 PRSS2 PRSS22 PRSS27 PRSS3 PRSS57 PRSS8 PRTN3 PRXL2A PSAP PSAPL1 PSAT1 PSG3 PSG4 PSG5 PSG7 PSG9 PSMB1 PSMB4 PSMD9 PTGDS PTGES2 PTGFRN PTGR1 PTGR3 PTHLH PTK7 PTN PTPN7 PTPN9 PTPRJ PTPRU PXDN PYGL PYY PZP QDPR QPCT QPCTL QSOX1 QSOX2 RAB1A RAB22A RAB2B RAB31 RAB6B RALB RAP1GDS1 RARRES1 RARRES2 RBM17 RBP1 RBP4 RBP5 RBP7 RECQL REG1A REG1B REG3A REG3G REG4 RELT REN RET RETN REXO2 RFESD RFK RGMA RGMB RGS18 RHOC RIDA RIGI RMDN1 RNASE1 RNASE2 RNASE3 RNASE4 RNASE6 RNASET2 RNPEP ROBO1 ROBO2 ROR1 ROR2 RPE RPIA RPN1 RPS6KA1 RRAS2 RRM2B RSPO1 RSPO3 RSPO4 RTN4IP1 RTN4R RTP4 S100A12 S100A14 S100A16 S100A2 S100A4 S100A7 SAA1 SAA2 SAA4 SAR1A SARS2 SAT2 SBDS SCARA5 SCARF1 SCARF2 SCG3 SCGB3A1 SCIN SCO2 SCUBE1 SCUBE3 SDCBP2 SDF2 SDF2L1 SDSL SECTM1 SELE SELENOW SELL SELP SELPLG SEMA3C SEMA3E SEMA3G SEMA4A SEMA4C SEMA4D SEMA5A SEMA6B SEPSECS SERPINA1 SERPINA10 SERPINA11 SERPINA12 SERPINA3 SERPINA4 SERPINA5 SERPINA9 SERPINB1 SERPINB13 SERPINB5 SERPINB8 SERPINE1 SERPINE2 SERPINF1 SERPINF2 SERPING1 SERPINH1 SEZ6L SF3B4 SFRP1 SFRP4 SFTPB SFTPD SGK3 SH3BGRL2 SH3BGRL3 SH3BP2 SH3GLB2 SHANK3 SHBG SHMT1 SIAE SIGLEC1 SIGLEC12 SIGLEC14 SIGLEC5 SIGLEC6 SIGLEC7 SIGLEC9 SIRPA SIRPB1 SIRPG SIRT3 SLAMF6 SLAMF7 SLITRK3 SLITRK5 SLITRK6 SLPI SMAP1 SMOC1 SMOC2 SMPD1 SMPDL3A SNAP29 SNCA SNPH SNUPN SNX1 SNX8 SOD3 SORD SPARCL1 SPATA20 SPHK1 SPHK2 SPINK1 SPINK2 SPINK4 SPINK5 SPINK6 SPINK7 SPINT1 SPINT2 SPINT3 SPOCK2 SPOCK3 SPON1 SPON2 SPP1 SRA1 SRGN SRI SRL ST3GAL1 ST3GAL6 ST6GALNAC6 STAMBPL1 STARD5 STAT3 STAT6 STC1 STIM1 STX7 SULT1A3 SULT1C2 SULT2A1 SV2A SVEP1 SWAP70 SYK SYT11 TAC1 TAGLN TAGLN2 TAPBP TAPBPL TAX1BP3 TBCB TBCE TCEA2 TCL1A TCN1 TCN2 TEC TEK TEPSIN TES TESC TF TFF1 TFF2 TFF3 TFPI TFRC TGFB1 TGFBI TGFBR3 TGM2 TGM3 THBS2 THBS4 THG1L THSD1 TIE1 TIMD4 TIMP2 TIMP3 TIMP4 TIRAP TK2 TLE5 TLR1 TLR3 TLR4 TMEFF1 TMEM106A TMEM106B TMEM132A TMEM132B TMEM132C TMEM132D TMEM190 TMEM9 TNC TNFAIP3 TNFAIP6 TNFAIP8 TNFRSF10B TNFRSF11A TNFRSF11B TNFRSF17 TNFRSF19 TNFRSF1B TNFRSF21 TNFRSF6B TNFSF12 TNFSF14 TNFSF8 TNR TNXB TP53I3 TPP1 TPSAB1 TPST1 TPST2 TRDMT1 TREM1 TREM2 TREML1 TREML2 TRIM3 TSG101 TSTD1 TTL TWSG1 TXNDC15 TXNDC5 TXNL4B TYMP TYRO3 UBASH3B UBE2C UBE2F UBLCP1 UCMA UGDH UGT1A1 UGT1A6 ULBP3 ULK3 UNC45A UNC5B UNC5C UNC5D UPP1 UROD UROS USP15 USP8 UST UXS1 VARS1 VAV1 VEGFA VEGFC VIM VIT VNN2 VPS26A VSIR VWA1 VWA2 VWC2 VWF WARS1 WFDC1 WFDC5 WFIKKN1 WFIKKN2 WIF1 WWOX XCL1 XCL2 XRCC4 XXYLT1 YEATS4 YWHAB ZFAND1 ZG16B
Column: 384_2024_4744_MOESM1_ESM.xlsx-Sheet3-Supplementary_Table3_Unique_leader_cis-pQTLs_for_MR_analysis

Genes (6): ANGPTL3 FCGR2A HGFAC IL12B IL18R1 MST1
Column: 384_2024_4744_MOESM1_ESM.xlsx-Sheet4-Supplementary_Table4_Bayesian_co-localization_analysis_between_IBD_and_its_subtypes_and_potential_target_proteins; 384_2024_4744_MOESM1_ESM.xlsx-Sheet10-Supplementary_Table10_Potential_therapeutic_targets_are_studied_in_drug_databases

Genes (12): ERAP2 FCGR2A HGFAC HYAL1 IL12B IL33R MAPKAPK2 MST1 NADK STAT3 TIMD4 TNFSF15
Column: 384_2024_4744_MOESM1_ESM.xlsx-Sheet12-Unnamed_1

Genes (8): ATF6B ERAP2 IL12B IL33R MST1 STAT3 TIMD4 TNFSF15
Column: 384_2024_4744_MOESM1_ESM.xlsx-Sheet13-Unnamed_1

Genes (7): CD274 FCGR2A IL12B MAPKAPK2 MST1 NQO1 STAT3
Column: 384_2024_4744_MOESM1_ESM.xlsx-Sheet14-Unnamed_1

Genes (6): FCGR2A FCGR3A FCGR3B HLA-DQA2 IL23R MST1
Column: 384_2024_4744_MOESM1_ESM.xlsx-Sheet15-Unnamed_1; 384_2024_4744_MOESM1_ESM.xlsx-Sheet16-Unnamed_1

Paper: PMC11485038
